Paper: PMC9261315
Gene lists read by software from the paper's tables and supplementary files (Rummagene). Names were converted to human gene symbols, whatever the organism studied; row order is not kept.

Column: Table4.xlsx-Sheet1-Unnamed_1
Caption: Click here for additional data file
Genes (56): ADD1, ANK2, ANK3, ARX, CARF, CLINT1, CSRP1, ELK1, EMSY, EP400, EPC1, FNBP4, GAB1, GFAP, GIGYF2, GMEB1, GMEB2, HCFC1, HNRNPU, HSPB1, KHSRP, LAMA5, LAMC1, LIN54, LMTK3, MAP4, MAVS, MGA, MTDH, MTSS2, NCOA1, NEK9, NFASC, NR3C1, PKP4, PLCE1, PLIN4, POGZ, QKI, RBM14, RBM26, RBP2, RGPD3, RGPD4, RGPD5, RGPD8, SARNP, SNAP91, SON, SPEN, STAU2, SYNPO, WNK1, WNK3, ZFR, ZYX

Column: Table4.xlsx-Sheet1-Unnamed_2
Caption: Click here for additional data file
Genes (27): AGFG1, AHDC1, BCR, BSN, CIC, DVL1, LPP, MEF2C, MLIP, MRTFB, NCOR1, NCOR2, NFRKB, NLK, PCLO, PLIN3, RBM33, RTN1, RTN3, SMG7, SRRM2, SYN2, TANC2, TBR1, TEX2, TNIK, WDR13

Column: Table4.xlsx-Sheet1-Unnamed_3
Caption: Click here for additional data file
Genes (11): ANK2, CLINT1, EMSY, EP400, HCFC1, NR3C1, RBP2, SPEN, SYNPO, ZFR, ZYX

Column: Table4.xlsx-Sheet1-Unnamed_4
Caption: Click here for additional data file
Genes (45): ADD1, ANK3, ARX, CARF, CSRP1, ELK1, EPC1, FNBP4, GAB1, GFAP, GIGYF2, GMEB1, GMEB2, HNRNPU, HSPB1, KHSRP, LAMA5, LAMC1, LIN54, LMTK3, MAP4, MAVS, MGA, MTDH, MTSS2, NCOA1, NEK9, NFASC, PKP4, PLCE1, PLIN4, POGZ, QKI, RBM14, RBM26, RGPD3, RGPD4, RGPD5, RGPD8, SARNP, SNAP91, SON, STAU2, WNK1, WNK3
